Paper: PMC7301886
Gene lists read by software from the paper's tables and supplementary files (Rummagene). Names were converted to human gene symbols, whatever the organism studied; row order is not kept.

Column: fimmu-11-01372.nxml--Genes_symbol
Caption: of the lungs in the first 48 h post-infection. These genes are listed in **Table 2**  Genes symbols and description for the common DEGs in 9 out of the 12 transcriptomics datasets due to SARS-CoV infection of the lung in the first 48 h post-infectionDDX58IFI44IFIT1IFIT2IFIT3ISG15MX1MX2OAS3XAF1BST2CXCL10DHX58IFIH1IL6IRF7OAS2PARP14RSAD2SP100STAT1USP18BATF2CXCL11EPSTI1HERC6IFI35IFITM3ISG20PARP9PLAC8RTP4SAMD9LSP110TRAFD1TRIM21ZBP1ZC3HAV1
Genes (38): IFI35, STAT1, TRAFD1, IFIT1, PARP14, ZC3HAV1, ZBP1, RSAD2, PARP9, SP100, DHX58, IFI44, USP18, PLAC8, TRIM21, SAMD9L, XAF1, RIGI, OAS3, ISG15, RTP4, MX2, OAS2, IFITM3, IFIT3, ISG20, IRF7, HERC6, IFIH1, MX1, BATF2, CXCL10, EPSTI1, IFIT2, IL6, BST2, CXCL11, SP110
